Paper: PMC7025591 (part 2 of 3)
Gene lists read by software from the paper's tables and supplementary files (Rummagene). Names were converted to human gene symbols, whatever the organism studied; row order is not kept.

Column: Table_3.XLSX-Planilha3-Gene_names; Table_3.XLSX-Planilha4-Gene_names
Caption: samples, confirming the efficiency of EB decellularization (Supplementary Figure 5A). Mass spectrometry data analysis (**Supplementary Table 3**)  Click here for additional data file
Genes (1400): A1BG, AAAS, AACS, AARS1, AARS2, AASS, AATF, ABCD3, ABCE1, ABCF1, ABCF2, ABCF3, ABHD12, ACACA, ACAD9, ACADM, ACADVL, ACIN1, ACLY, ACO2, ACOT7, ACOT9, ACSL1, ACSL3, ACSL4, ACTN1, ACTN2, ACTR1A, ACTR2, ACTR3, ADAMTS15, ADAMTS3, ADAR, ADD1, ADH5, AFG3L2, AFM, AGPAT1, AGPS, AGRN, AGTPBP1, AHCTF1, AHCY, AHSA1, AHSG, AIFM1, AIMP2, AK4, AKR1A1, ALDH18A1, ALDH1B1, ALDH2, ALDH3A2, ALDH4A1, ALDH6A1, ALDH7A1, ALPL, ANAPC1, ANAPC5, ANAPC7, ANP32E, ANXA1, ANXA5, ANXA6, AP1G1, AP2B1, AP3B1, AP3D1, APOE, APRT, AQR, ARCN1, ARF4, ARF5, ARF6, ARHGAP1, ARHGEF2, ARID3B, ARL1, ARL3, ARMC6, ARMCX1, ARMCX2, ARPC1B, ARPC2, ARPC3, ASCC3, ASMTL, ASNS, ATIC, ATP13A1, ATP1B1, ATP2A2, ATP5F1A, ATP5F1B, ATP5F1C, ATP5MG, ATP5PB, ATP5PO, ATP6AP1, ATP6V0D1, ATP6V1A, ATXN10, AURKA, AURKB, BAG2, BANF1, BAX, BAZ1B, BCAM, BCCIP, BEND3, BGN, BIRC6, BLVRA, BLVRB, BMP1, BMP5, BMPER, BMS1, BOP1, BRAT1, BRIX1, BSG, BST2, BTAF1, BUB3, BUD31, BYSL, BZW1, BZW2, C1QBP, CAD, CALR, CAMK2D, CAND1, CANX, CAPN1, CAPZA1, CARM1, CASQ1, CBR1, CBS, CCAR2, CCT2, CCT3, CCT4, CCT5, CCT6A, CCT7, CCT8, CD59, CDC123, CDC16, CDC34, CDC42, CDC42BPB, CDCA7L, CDH1, CDH2, CDK5, CDK9, CEBPZ, CELF1, CENPV, CER1, CFAP20, CFL1, CHCHD3, CHD1, CHD2, CHD4, CHD7, CHEK1, CHERP, CHMP2A, CHMP4B, CHST14, CHTF18, CIP2A, CKAP4, CKAP5, CKB, CLASP2, CLIC1, CLIC4, CLPTM1, CLPX, CLTC, CLU, CLUH, CMSS1, CNN2, CNOT1, COASY, COL12A1, COL18A1, COL1A1, COL1A2, COL22A1, COL2A1, COL4A1, COL4A2, COL4A6, COL5A2, COL6A1, COL6A2, COL6A3, COPA, COPB1, COPB2, COPG1, COPG2, CORO1C, CPNE1, CPNE3, CPS1, CPSF1, CPSF3, CPSF7, CPT2, CPZ, CRABP1, CRABP2, CRKL, CRMP1, CRNKL1, CRTAP, CRYAB, CS, CSDE1, CSE1L, CSNK2A2, CSTA, CTBP1, CTBP2, CTHRC1, CTNNA1, CTNNA3, CTNNB1, CTNNBL1, CTNND1, CTPS1, CTR9, CTSD, CUL3, CWC22, CXCL12, CYB5R3, CYC1, CYP2S1, CYP51A1, DAD1, DAP3, DARS1, DARS2, DBN1, DCAKD, DCD, DCPH1, DCUN1D5, DCXR, DDOST, DDX1, DDX10, DDX17, DDX18, DDX20, DDX21, DDX24, DDX27, DDX39A, DDX39B, DDX41, DDX46, DDX47, DDX5, DDX50, DDX52, DDX54, DDX56, DDX6, DECR1, DEK, DES, DHCR7, DHFR, DHRS4, DHRS7B, DHX15, DHX16, DHX30, DHX36, DHX37, DHX38, DHX40, DHX9, DIMT1, DIPK2A, DIS3, DKC1, DLAT, DLST, DNAAF5, DNAH17, DNAJA1, DNAJA2, DNAJA3, DNAJB1, DNAJC10, DNAJC11, DNAJC16, DNAJC2, DNM1L, DNM2, DNMT1, DNMT3A, DNMT3B, DPM1, DPPA4, DPYSL2, DRG2, DSG2, DSP, DSTN, DTYMK, DYNC1H1, EARS2, ECHS1, EDC4, EDIL3, EEF1A2, EEF1G, EEF2, EFTUD2, EGFL7, EHD4, EIF2AK2, EIF2AK4, EIF2B5, EIF2D, EIF2S2, EIF3A, EIF3B, EIF3D, EIF3E, EIF3F, EIF3I, EIF3K, EIF3L, EIF3M, EIF4A1, EIF4A3, EIF4G1, EIF4G2, EIF5B, EIF6, ELAVL1, ELOB, ELOC, ELP1, ELP2, ELP3, EMC1, EMC2, EMD, EMG1, EMILIN1, EMILIN2, ENO1, EPB41L2, EPHX1, EPPK1, EPRS1, ERCC2, ERLIN1, ERLIN2, ERMP1, ESYT1, ETFA, ETFB, EXD2, EXOSC10, EYA3, FADS2, FAF2, FANCD2, FANCI, FAR1, FARP1, FARSB, FASN, FASTKD1, FASTKD2, FASTKD4, FASTKD5, FBL, FBLN2, FBN1, FBN2, FBXO2, FDFT1, FDXR, FEN1, FERMT2, FGA, FGF2, FHL2, FHOD1, FKBP4, FKBP5, FKBP8, FLAD1, FLII, FLNA, FLNB, FLNC, FLOT1, FLOT2, FN1, FREM1, FREM2, FSCN1, FTSJ3, FUBP3, FUS, FXR1, G3BP1, G6PD, GALE, GALK1, GANAB, GAPDH, GAPVD1, GAR1, GART, GBF1, GCDH, GCN1, GEMIN4, GEMIN5, GET3, GET4, GFM1, GFPT1, GFPT2, GHITM, GJA1, GLE1, GLG1, GLO1, GLRX3, GMPS, GNAI3, GNAS, GNL1, GNL2, GNL3, GNL3L, GNPNAT1, GOLT1B, GPC1, GPC2, GPC3, GPC4, GPD2, GPI, GPX1, GPX4, GRHPR, GRSF1, GSTP1, GTF2E1, GTF2I, GTF3C1, GTF3C3, GTF3C4, GTF3C5, GTPBP4, GULP1, GYS1, H1-0, H1-10, H1-4, H1-5, H3C1, H3C15, H4C1, HACD3, HADH, HADHA, HADHB, HAPLN1, HAT1, HBS1L, HDAC1, HDAC2, HDHD5, HDLBP, HEATR1, HEATR3, HEATR6, HELLS, HK1, HK2, HM13, HMGCS1, HNRNPA0, HNRNPA2B1, HNRNPA3, HNRNPAB, HNRNPD, HNRNPF, HNRNPH1, HNRNPH2, HNRNPH3, HNRNPK, HNRNPL, HNRNPM, HNRNPR, HNRNPU, HNRNPUL1, HP1BP3, HPX, HSD17B10, HSD17B11, HSD17B12, HSD17B4, HSDL2, HSP90AA1, HSP90AB1, HSP90B1, HSPA14, HSPA4, HSPA5, HSPA8, HSPA9, HSPB1, HSPD1, HSPG2, HSPH1, HTATSF1, HTRA1, HUWE1, HYOU1, IARS1, IARS2, IDH1, IDH2, IDH3A, IDH3B, IDI1, IFI16, IGF2BP1, IGF2BP2, IGF2BP3, ILF2, IMMT, IMP3, IMP4, IMPDH2, INTS3, INTS4, INTS7, IPO11, IPO4, IPO5, IPO7, IPO8, IPO9, IQGAP2, IST1, ISYNA1, ITGB1, IVD, JARID2, JUP, KARS1, KAT7, KDELR1, KDM1A, KDM3B, KDM5B, KEAP1, KHDRBS1, KHSRP, KIF11, KIF1A, KIF22, KIF2A, KIFC1, KNDC1, KNTC1, KPNA2, KPNA3, KPNB1, KRR1, KRT18, L1TD1, L2HGDH, LAMA1, LAMA2, LAMA4, LAMA5, LAMB1, LAMB2, LAMC1, LAP3, LARP1, LARP4, LARP4B, LARS1, LAS1L, LBR, LDHA, LDHB, LEFTY1, LEFTY2, LEMD2, LEMD3, LGALS1, LIG3, LIN28A, LMNA, LMNB1, LMNB2, LONP1, LOXL2, LPCAT1, LPCAT3, LPCAT4, LRAT, LRBA, LRG1, LRPPRC, LRRC40, LTBP1, LTN1, LUM, MACROH2A1, MACROH2A2, MAD2L1, MAD2L2, MAGED2, MAGT1, MAK16, MAP1S, MAP2K1, MAP2K2, MAP2K6, MAPK14, MAPK15, MAPRE2, MAT2A, MATN2, MATR3, MBOAT7, MCM2, MCM3, MCM4, MCM5, MCM6, MCM7, MCMBP, MDH2, MDN1, MED23, MEST, METAP1, METTL13, MFAP2, MFGE8, MGST1, MGST3, MKI67, MLH1, MMS19, MOGS, MPDU1, MRE11, MRPL1, MRPL11, MRPL16, MRPL19, MRPL3, MRPL43, MRPL44, MRPS2, MRPS24, MRPS27, MRPS5, MRPS9, MRS2, MRTO4, MSH2, MSH3, MSH6, MT-CO2, MTA3, MTCH1, MTCH2, MTHFD1, MTHFD1L, MTOR, MTX2, MYADM, MYBBP1A, MYEF2, MYH10, MYH6, MYH7, MYH9, MYL3, MYL4, MYL6, MYL7, MYLK, MYO18A, MYO1B, MYO1C, MYO1D, MYO6, MYO9B, MYOM1, MYOZ2, NAA15, NACC1, NAMPT, NAP1L1, NARS1, NARS2, NASP, NAT10, NCAPD2, NCAPG, NCBP1, NCOA5, NDC1, NDUFA5, NDUFA6, NDUFA9, NDUFS1, NDUFS2, NDUFS3, NEBL, NEDD4, NEK9, NES, NEXN, NID1, NID2, NIFK, NIP7, NIPBL, NIPSNAP1, NLRC3, NLRP2, NOC2L, NOC3L, NOC4L, NOL11, NOL6, NOL9, NOM1, NONO, NOP14, NOP2, NOP56, NOP58, NOP9, NPM1, NPM3, NRM, NSDHL, NSF, NSUN2, NSUN5, NT5DC2, NTMT1, NTPCR, NUBP2, NUCLEOLIN, NUDCD1, NUDCD2, NUDT16L1, NUP107, NUP133, NUP155, NUP160, NUP188, NUP205, NUP210, NUP214, NUP35, NUP37, NUP43, NUP54, NUP58, NUP62, NUP85, NUP88, NUP93, NUP98, NXF1, NXN, OAT, OBSCN, OCIAD2, OGDH, OGFR, OLA1, ORC3, ORC5, OSBPL8, OSTC, OTUB1, OXSR1, P4HB, PA2G4, PABPC1, PABPC4, PABPN1, PAFAH1B2, PAFAH1B3, PAICS, PARN, PARP1, PAXBP1, PCBP1, PCBP2, PCID2, PCK2, PCNA, PCOLCE2, PCYOX1, PDCD11, PDCD6IP, PDHA1, PDHB, PDIA3, PDK1, PDK3, PDPR, PDS5A, PDS5B, PDXDC1, PEA15, PELO, PELP1, PES1, PFKL, PFKM, PFKP, PFN1, PFN2, PGAM5, PGD, PGK1, PGRMC1, PHB1, PHB2, PHF6, PHGDH, PI4KA, PIGT, PIK3C2A, PIK3R4, PIP, PKM, PKP2, PLAA, PLD3, PLEC, PLEKHA7, PLIN2, PLK1, PLOD1, PMS1, PNN, PNO1, PNPLA2, PNPLA6, PNPT1, PODXL, POGZ, POLD1, POLD2, POLE, POLR1B, POLR2A, POLR2B, POLR2C, POLR2E, POLR2H, POLR3A, POR, POU5F1, PPIA, PPIB, PPP1CA, PPP1CB, PPP1CC, PPP2R1A, PPP2R1B, PPP4R1, PPP4R3A, PPP6C, PPP6R3, PRDX1, PRDX2, PRDX3, PRDX4, PRDX5, PRDX6, PRKAG1, PRKDC, PRKRA, PRMT1, PRODH, PRORP, PRPF19, PRPF31, PRPF40A, PRPF6, PRPF8, PRPSAP1, PRSS23, PRXL2A, PSAT1, PSIP1, PSMA3, PSMA4, PSMA5, PSMA6, PSMC1, PSMC2, PSMC3, PSMC4, PSMC5, PSMC6, PSMD1, PSMD11, PSMD12, PSMD13, PSMD14, PSMD2, PSMD3, PSMD4, PSMD6, PSMD7, PSMD8, PSME4, PSPC1, PTBP1, PTBP2, PTCD3, PTGES2, PTGES3, PTPN1, PTPN12, PTPN9, PUM1, PUM3, PUS1, PWP2, PXDN, PYCR1, PYGB, QKI, QRICH1, RAB10, RAB13, RAB14, RAB18, RAB34, RAB3B, RAB3GAP2, RAB7A, RACK1, RAD50, RALY, RAN, RANBP1, RANBP2, RARS1, RARS2, RBM12B, RBM14, RBM25, RBM28, RBM39, RBM47, RBM8A, RBPMS, RCC1, RCC2, RCL1, RCN2, RCOR2, RDH11, RECQL, RFC1, RFC2, RFC3, RFC4, RFC5, RHEB, RHOT1, RHOT2, RIC8A, RIF1, RNF213, RNH1, RNMT, RNPS1, RO60, RPA1, RPF1, RPF2, RPL10, RPL10A, RPL11, RPL12, RPL13, RPL14, RPL15, RPL18, RPL18A, RPL19, RPL21, RPL22, RPL23, RPL23A, RPL24, RPL27, RPL27A, RPL28, RPL3, RPL30, RPL31, RPL32, RPL35, RPL35A, RPL36, RPL37A, RPL38, RPL4, RPL5, RPL6, RPL7, RPL7A, RPL7L1, RPL8, RPL9, RPLP2, RPN1, RPN2, RPS11, RPS12, RPS13, RPS14, RPS15A, RPS17, RPS18, RPS19, RPS2, RPS20, RPS23, RPS24, RPS25, RPS27, RPS3, RPS3A, RPS4X, RPS5, RPS6, RPS7, RPS8, RPS9, RPSA, RRAS2, RRM1, RRP1, RRP12, RRP1B, RSL1D1, RTCA, RTCB, RTN4, RTRAF, RUVBL1, RUVBL2, SACM1L, SAE1, SAFB, SAMHD1, SAMM50, SAP18, SAR1A, SART3, SCAF4, SCRN1, SDCBP, SDHA, SEC11A, SEC13, SEC22B, SEC24A, SEC61A1, SEC63, SEPTIN7, SEPTIN9, SERPINB9, SERPINE1, SERPINE2, SERPINH1, SETDB1, SF3A1, SF3A3, SF3B1, SF3B3, SFPQ, SFRP2, SFRP5, SGPL1, SH3PXD2B, SHMT2, SHPRH, SIN3A, SIRT1, SLC25A1, SLC25A11, SLC25A12, SLC25A13, SLC25A3, SLC25A4, SLC25A5, SLC27A4, SLC2A1, SLC3A2, SLC4A7, SLIRP, SLIT3, SMARCA1, SMARCA5, SMARCAD1, SMC1A, SMC2, SMC3, SMC4, SMCHD1, SMPD4, SMS, SMU1, SND1, SNRNP200, SNRPA1, SNRPD1, SNRPD2, SNRPD3, SNRPE, SNU13, SNX27, SNX3, SON, SPCS2, SPCS3, SPTAN1, SPTBN1, SPTLC1, SQSTM1, SRM, SRP14, SRP68, SRP72, SRP9, SRPK1, SRPRB, SRPX, SRRT, SRSF1, SRSF10, SRSF3, SRSF6, SRSF7, SRSF9, SSB, SSBP1, SSR1, SSR4, SSRP1, STAG2, STAT1, STAT3, STK39, STOM, STOML2, STRAP, STT3A, STT3B, SUCLA2, SUCLG1, SUGP2, SUN1, SUN2, SUPT16H, SUPT5H, SUPT6H, SURF4, SVIL, SYMPK, SYNCRIP, SYNE2, TAGLN, TARDBP, TARS1, TARS2, TBC1D15, TBCB, TBCD, TBL3, TBXT, TCP1, TECR, TELO2, TEP1, TEX10, TF, TFCP2, TFRC, TGFBI, TGM2, THADA, THOC2, THRAP3, THSD4, THUMPD3, THY1, TIMELESS, TIMM21, TIMM44, TIMM50, TINAGL1, TJP1, TK1, TKT, TMCO1, TMED1, TMED10, TMED9, TMEM126A, TMEM167A, TMEM209, TMEM214, TMEM33, TMEM43, TMEM97, TMOD1, TMPO, TMTC3, TMX1, TNC, TNNC1, TNNI1, TNPO1, TNPO3, TOMM40, TOP1, TOP2A, TOP2B, TPI1, TPM1, TPP1, TPR, TPRKB, TPT1, TRA2A, TRA2B, TRAM1, TRAP1, TRIM24, TRIM28, TRIM33, TRIM71, TRIP12, TRIP13, TRMT10C, TRMT112, TRMT1L, TRRAP, TSFM, TSR1, TTC27, TTF2, TTI1, TTLL12, TTN, TUBA1B, TUBA1C, TUBA4A, TUBB, TUBB2A, TUBB2B, TUBB3, TUBB4A, TUBB4B, TUBB6, TUFM, U2AF2, U2SURP, UBA1, UBA2, UBA6, UBE2K, UBE2N, UBE4B, UBR4, UBR5, UBTF, UCHL1, UCK2, UFL1, UGDH, UGP2, UMPS, UNC45A, UNC45B, UPF1, URB1, USO1, USP10, USP11, USP14, USP28, USP48, USP5, USP7, USP9X, UTP11, UTP15, UTP18, UTP20, UTP3, UTP4, UTP6, VAC14, VARS1, VAT1, VCAN, VCP, VDAC1, VDAC2, VDAC3, VIM, VPS35, VPS51, VRK1, VRTN, VTN, VWA8, WARS1, WASHC4, WASHC5, WDHD1, WDR1, WDR12, WDR18, WDR3, WDR36, WDR43, WDR44, WDR46, WDR74, WDR75, WNT11, WNT9B, XIRP1, XPO1, XPO5, XPO6, XPO7, XPOT, XRCC5, XRCC6, YARS1, YARS2, YTHDC1, YWHAB, YWHAE, YWHAG, YWHAH, YWHAQ, YWHAZ, ZCCHC3, ZMYM2, ZMYM3, ZMYM4, ZMYND8, ZNF326, ZW10

Column: Table_3.XLSX-Planilha5-Gene_names; Table_3.XLSX-Planilha6-Gene_names; Table_3.XLSX-Planilha7-Gene_names
Caption: samples, confirming the efficiency of EB decellularization (Supplementary Figure 5A). Mass spectrometry data analysis (**Supplementary Table 3**)  Click here for additional data file
Genes (152): A1BG, ACTN1, ACTN2, ADAMTS15, ADAMTS3, AFM, AGRN, AHSG, AKR1A1, ALPL, ANXA1, APOE, ATXN10, BGN, BMP1, BMP5, BMPER, C1QBP, CALR, CAPZA1, CD59, CDH1, CER1, CFL1, CHEK1, CLIC1, CLU, CNOT1, COL12A1, COL18A1, COL1A1, COL1A2, COL22A1, COL2A1, COL4A1, COL4A2, COL4A6, COL5A2, COL6A1, COL6A2, COL6A3, COPA, CPZ, CRTAP, CSTA, CTHRC1, CTSD, CXCL12, DCD, DIPK2A, EGFL7, EMILIN1, EMILIN2, ENO1, FBLN2, FBN1, FBN2, FGA, FGF2, FLNA, FN1, GLE1, GLG1, GNL1, GNL3, GPC1, GPC2, GPC3, GPC4, GPI, GSTP1, H3C1, H3C15, H4C1, HAPLN1, HNRNPM, HPX, HSD17B11, HSD17B12, HSP90AA1, HSP90B1, HSPA8, HSPB1, HSPD1, HSPG2, HSPH1, HTRA1, HYOU1, KARS1, LAMA1, LAMA2, LAMA4, LAMA5, LAMB1, LAMB2, LAMC1, LEFTY1, LEFTY2, LGALS1, LOXL2, LRG1, LTBP1, LUM, MAP2K2, MAPK15, MATN2, MFAP2, MFGE8, NAMPT, NCOA5, NID1, NID2, P4HB, PCOLCE2, PIP, PKM, PLIN2, PODXL, PPIA, PRDX1, PRDX4, PRDX5, PRDX6, PXDN, SDCBP, SERPINB9, SERPINE1, SERPINE2, SERPINH1, SFRP2, SFRP5, SLIT3, STOM, TBXT, TF, TFRC, TGFBI, TINAGL1, TNC, TPI1, TPT1, TTN, TUBA4A, UTP11, VCAN, VTN, VWA8, WDR1, WNT11, WNT9B, YARS1, YWHAZ

Column: Table_1.XLSX-Planilha1-Gene_names
Caption: least one CM sample were considered valid, resulting in a total of 106 proteins (**Supplementary Table 1**)  Click here for additional data file
Genes (278): A1BG, A2M, ABCF1, ABCG2, ACTBL2, ACTN1, ACTN4, ADH5, AFM, AFP, AGT, AHCY, AHSG, ALB, ALDH5A1, ALDOA, ALDOC, AMBP, ANXA1, ANXA5, APOA1, APOA2, APOA4, APOB, APOC3, APOD, APOE, APOH, ATP5F1B, ATRN, AZGP1, B3GAT1, BCAT1, BCHE, BTD, C1RL, C3, C4A, CA1, CALML3, CALML5, CAND1, CER1, CFB, CFI, CKB, CLIC1, CLPX, CLSTN1, CLTC, CLU, COL18A1, COL1A1, COL2A1, COL3A1, COL4A2, COL6A1, CP, CPN2, CSE1L, CST6, CSTA, CSTB, CTSD, CTSV, CUL3, DAG1, DCD, DMD, DNAH7, DOCK5, DSC1, DSG1, DSG2, DSP, EEF1G, EEF2, ENO1, ETFA, ETFRF1, FABP3, FAM47B, FASN, FBLN1, FBLN2, FLG2, FLNA, FLNB, FLNC, FN1, FSCN1, FSTL1, GAPDH, GBP1, GC, GDI2, GGH, GIGYF2, GOT1, GPI, GPLD1, GSN, GSTP1, GULP1, H4C1, HAPLN1, HBB, HNRNPA2B1, HNRNPAB, HNRNPD, HNRNPK, HNRNPU, HP, HPR, HPX, HRNR, HSP90AA1, HSP90AB1, HSP90B1, HSPA4, HSPA5, HSPB1, HSPG2, HTRA1, IDH1, IGFBP2, ILF2, INPP4B, IPO5, ITIH4, JUP, KNG1, KPNA2, KPNB1, KRT1, KRT10, KRT14, KRT16, KRT17, KRT2, KRT5, KRT6A, KRT6B, KRT72, KRT73, KRT77, KRT79, KRT8, KRT85, KRT9, LARS1, LDHA, LDHB, LGALS7, LRG1, LRRC4, LUM, MCM2, MCM7, MDH1, MDH2, MED12L, MIDEAS, MTHFD1, MUC22, MYH9, MYL6, NCAPD2, NID2, NPM1, NUCLEOLIN, NXN, ORM1, ORM2, PA2G4, PAICS, PAM, PCBP1, PCNA, PDIA3, PDIA6, PEPD, PFAS, PFN1, PGD, PGK1, PGLYRP2, PKM, PLXDC2, PNP, PODXL, POLR1A, PPIA, PRDX1, PRDX2, PRDX6, PRMT1, PRSS3, PSAT1, PSMA4, PXDN, QSER1, QSOX1, RACK1, RAN, RBM26, RBP4, RCC2, RHPN2, RPL10A, RPL11, RPL22, RPL5, RPL6, RPL8, RPS11, RPS14, RPS15A, RPS16, RPS20, RPS23, RPS3, RPS4X, RPS7, RPS8, RPSA, S100A7, S100A8, S100A9, SBSN, SERPINA1, SERPINA3, SERPINA5, SERPINA6, SERPINA7, SERPINB9, SERPINE2, SERPINF1, SERPING1, SERPINH1, SF3B1, SF3B3, SFN, SFPQ, SHBG, SLC3A2, SNRPD1, SNX25, SPAG5, SPARC, SPTBN1, SSB, STYK1, TAGLN2, TALDO1, TBXT, TF, TFAP4, TOR3A, TPI1, TPR, TRIM28, TTR, TUBB4B, TUBGCP2, TXN, UBA1, UCHL1, UGP2, VASN, VCAN, VCL, VCP, VIM, VWA3B, XPO1, YWHAE, YWHAZ

Column: Table_1.XLSX-Planilha2-Gene_names
Caption: least one CM sample were considered valid, resulting in a total of 106 proteins (**Supplementary Table 1**)  Click here for additional data file
Genes (200): A2M, ABCF1, ABCG2, ACTBL2, ACTN1, ACTN4, ADH5, AFP, AHCY, ALDH5A1, ALDOA, ALDOC, ANXA1, ANXA5, APOA2, APOA4, APOB, APOC3, APOE, ATP5F1B, B3GAT1, BCAT1, BTD, C3, CA1, CALML3, CALML5, CAND1, CER1, CFB, CKB, CLIC1, CLPX, CLSTN1, CLTC, CLU, COL18A1, COL1A1, COL2A1, COL4A2, COL6A1, CSE1L, CST6, CSTA, CSTB, CTSD, CTSV, CUL3, DAG1, DMD, DNAH7, DOCK5, DSC1, DSG2, EEF1G, EEF2, ETFA, ETFRF1, FABP3, FASN, FBLN1, FBLN2, FLNA, FLNB, FLNC, FN1, FSCN1, FSTL1, GBP1, GDI2, GOT1, GPI, GSTP1, HAPLN1, HNRNPA2B1, HNRNPAB, HNRNPD, HNRNPK, HNRNPU, HSP90AA1, HSP90AB1, HSP90B1, HSPA4, HSPA5, HSPB1, HSPG2, HTRA1, IDH1, IGFBP2, ILF2, INPP4B, IPO5, KPNA2, KPNB1, LARS1, LDHA, LDHB, LGALS7, MCM2, MCM7, MDH1, MDH2, MED12L, MIDEAS, MTHFD1, MUC22, MYH9, MYL6, NCAPD2, NID2, NPM1, NUCLEOLIN, NXN, PA2G4, PAICS, PAM, PCBP1, PCNA, PDIA3, PDIA6, PEPD, PFAS, PFN1, PGD, PKM, PLXDC2, PNP, PODXL, PPIA, PRDX1, PRDX6, PRMT1, PRSS3, PSAT1, PSMA4, PXDN, QSER1, QSOX1, RACK1, RAN, RBM26, RCC2, RPL10A, RPL11, RPL22, RPL5, RPL6, RPL8, RPS11, RPS14, RPS15A, RPS16, RPS20, RPS23, RPS3, RPS4X, RPS7, RPS8, RPSA, S100A7, S100A8, S100A9, SERPINA1, SERPINA6, SERPINB9, SERPINE2, SERPINH1, SF3B1, SF3B3, SFN, SFPQ, SHBG, SLC3A2, SNRPD1, SPAG5, SPARC, SPTBN1, SSB, STYK1, TAGLN2, TALDO1, TBXT, TFAP4, TPI1, TPR, TRIM28, TUBB4B, TUBGCP2, TXN, UBA1, UCHL1, UGP2, VCAN, VCL, VCP, VIM, VWA3B, XPO1, YWHAE, YWHAZ

Column: Table_1.XLSX-Planilha3-Gene_names; Table_1.XLSX-Planilha4-Gene_names
Caption: least one CM sample were considered valid, resulting in a total of 106 proteins (**Supplementary Table 1**)  Click here for additional data file
Genes (93): ACTN4, AFP, AHCY, ALDOA, ALDOC, ANXA5, APOA4, APOB, APOE, ATP5F1B, CA1, CAND1, CER1, CFB, CKB, CLSTN1, CLTC, CLU, COL18A1, COL2A1, COL6A1, CSE1L, DSG2, EEF1G, EEF2, FABP3, FASN, FBLN1, FBLN2, FLNA, FLNC, FN1, FSTL1, GDI2, GSTP1, HAPLN1, HNRNPA2B1, HNRNPAB, HNRNPD, HNRNPK, HSP90AA1, HSP90AB1, HSPA4, HSPG2, HTRA1, IDH1, ILF2, INPP4B, IPO5, KPNA2, KPNB1, LDHA, LDHB, MTHFD1, NID2, NPM1, NUCLEOLIN, PA2G4, PAICS, PCNA, PFN1, PGD, PKM, PPIA, PRDX1, PRDX6, PRMT1, PSAT1, PXDN, RACK1, RAN, RCC2, RPS16, RPS3, RPS4X, RPS8, RPSA, S100A8, SERPINB9, SERPINE2, SERPINH1, SLC3A2, SPARC, TBXT, TPI1, TUBGCP2, UBA1, UGP2, VCL, VCP, XPO1, YWHAE, YWHAZ

Column: Table_1.XLSX-Planilha5-Gene_names; Table_1.XLSX-Planilha6-Gene_names; Table_1.XLSX-Planilha7-Gene_names
Caption: least one CM sample were considered valid, resulting in a total of 106 proteins (**Supplementary Table 1**)  Click here for additional data file
Genes (81): ACTN4, AFP, AHCY, ALDOA, ALDOC, ANXA5, APOA4, APOB, APOE, ATP5F1B, CA1, CAND1, CER1, CFB, CKB, CLSTN1, CLTC, CLU, COL18A1, COL2A1, COL6A1, CSE1L, DSG2, EEF1G, EEF2, FABP3, FASN, FBLN1, FBLN2, FLNA, FN1, FSTL1, GDI2, GSTP1, HAPLN1, HNRNPD, HNRNPK, HSP90AA1, HSP90AB1, HSPA4, HSPG2, HTRA1, IDH1, KPNB1, LDHA, LDHB, MTHFD1, NID2, NUCLEOLIN, PA2G4, PAICS, PCNA, PFN1, PGD, PKM, PPIA, PRDX1, PRDX6, PSAT1, PXDN, RACK1, RAN, RPS16, RPS3, RPS4X, RPS8, RPSA, S100A8, SERPINB9, SERPINE2, SERPINH1, SLC3A2, SPARC, TBXT, TPI1, UBA1, UGP2, VCL, VCP, YWHAE, YWHAZ
